Paper: PMC6781430
Gene lists read by software from the paper's tables and supplementary files (Rummagene). Names were converted to human gene symbols, whatever the organism studied; row order is not kept.

Column: JCB_201807178.nxml--Gene_symbol
Caption: endothelial cells strongly expressed ITGA5 (integrin α5) and ITGB1 (β1; Fig. 3 D and **Table 1**)  Microarray analysis of hypoxia-induced gene expression in brain pericytesITGA1ITGA2ITGA3ITGA4ITGA5ITGA6ITGA7ITGA8ITGA9ITGA10ITGA11ITGADITGAEITGALITGAMITGAVITGA2BITGAXITGB1ITGB2ITGB3ITGB4ITGB5ITGB6ITGB7ITGB8
Genes (26): ITGA1, ITGA10, ITGA11, ITGA2, ITGA2B, ITGA3, ITGA4, ITGA5, ITGA6, ITGA7, ITGA8, ITGA9, ITGAD, ITGAE, ITGAL, ITGAM, ITGAV, ITGAX, ITGB1, ITGB2, ITGB3, ITGB4, ITGB5, ITGB6, ITGB7, ITGB8
